Source: Rummagene, which extracts columns of genes from supplementary tables. Genes are given as human symbols even where the study used another organism, and not in the table's order.

Genes (12): FAT1 HRAS EPHA2 RASA1 PIK3CA CASP8 TP53 ASXL1 CHUK KRT5 CDKN2A NOTCH1
Column: mmc1.docx-1-Gene

Genes (289): S100A16 KLRF1 SLCO5A1 GATA2 L3MBTL4 RAPGEF4 CPA3 HDC GPC5 TYROBP FGFBP2 PLVAP CSTA CCL4 PTGS2 KRT16 CTSG IFNG GZMH S100A9 KRT5 JCHAIN CD80 CALD1 GZMK SPOCK2 CCSER1 FLNC CMA1 TNC BANK1 LAMP3 PRKG1 TCAP CTTNBP2 COL4A2 AOAH CD14 CD247 CXCL2 CXCL8 NCOR2 ANK3 KRT6B MZB1 CD3E LUM HPGDS INSR TRDN KLRB1 ABLIM1 ALDH2 CRYAB TCF4 VWF FCER1A CSRP3 CLIC2 EBF1 THEMIS GPR157 MB TPSB2 TC2N TNNI1 MS4A2 CXCL3 CXCL14 CDH13 CD86 PERP POGLUT1 PTPRM GRK3 STC1 BICC1 DES STXBP6 PRUNE2 HLA-DQA1 PTGS1 SEL1L3 RHOD BCL11B CKM CALCRL HPGD CDK14 CD3D ICOS COXFA4L3 TNFRSF13B SETBP1 ENG C1QA GNLY COL12A1 COX6A2 NCAM1 MYL2 G0S2 IL7R COL6A2 SKAP1 GNG7 SERPINB5 KIF26B IDO1 IL1B IL32 ADAMTS9 IL4I1 KIT COBLL1 HLA-DQB1 FGFBP1 COL5A1 MYH1 PRG2 C19orf33 FCGR2A FCER1G COL1A1 MT1E DSP CALML3 C1R CHGB SYNGR2 IL24 PECAM1 ATP8B4 GALC CLU INPP4B PLEK GRB10 CD2 VWA5A IFIT2 KLRC3 PCDH17 TNFRSF13C LY9 ADGRL4 ZNF831 CD7 LDB2 CCL5 KRT6A LTC4S SPARC S100A14 AIF1 CCL19 IFI30 MEF2C NCALD KLRC2 PDE3B LAMC2 C11orf96 GJB2 SPARCL1 LEPROTL1 ADCYAP1 TTC39C TNNC1 KRT18 BCL11A ACTC1 AFF3 SLA2 CCL4L2 DCN CAMK4 GCSAML PPP1R27 COL1A2 CTSW SYNE2 TNNC2 BCL2A1 A2M SFN PLCB1 SLC18A2 COL6A3 CD79A SLC24A3 KLRD1 KRT14 LGALS7B FSCN1 AQP9 RHEX PDLIM3 MAGI1 GZMB MYL1 IGFBP7 S100A2 WDFY4 CST7 CD3G COL17A1 AEBP1 RBP1 S100A1 RASSF4 TSPAN33 FLT1 KLRC1 KRT17 KLHL41 SSPN TNFAIP2 MS4A1 COL3A1 CCL3L1 DERL3 LHFPL6 LYZ HSPB1 GLIS3 TPSAB1 TNNT3 RAMP1 PTPRG HSPG2 DOCK4 FLT3 RASAL2 LTB GLUL ACTA1 PRF1 MYL11 SLC41A2 COL5A2 CDKN2A COL6A1 KLRK1 PLAUR BLK COL4A1 FST PRRX1 DAPP1 RAB27B CNOT6L ARHGAP29 BICDL1 PAX5 PDZRN3 SPECC1 PTPRK CCL3 MATK MCTP2 NKG7 ANGPT2 PLCG2 CTSL FXYD3 MYBPC1 FAAH2 TWIST2 CSF1 MAOB OSBPL10 CD274 RALGPS2 CSF2RA TNNI2 MYBPC2 IL1RN CCL22 IDO2 ADAM28 CERS6 IL33R XCL2 GZMA SULF1 NEB DUSP16 FN1
Column: mmc3.xlsx-Our_own_lists-Unnamed_1

Genes (411): TNFRSF18 OLA1 MT1E COL17A1 IL2RA EIF1AX ZDHHC12 C12orf75 IRAK3 MRPS34 CEMIP TAFA2 RRAS2 PTMS GZMB CXCL2 STAM TXNDC17 CD82 AOAH CSMD2 MMP10 SACK1A GADD45GIP1 HLA-DRA GFPT2 RBMS1 APP TMEM167A HLA-DRB1 NCOA7 CCL20 NRG1 LAMC2 DSG3 TSHZ2 ZSWIM6 ANTXR1 GDE1 EIF2AK4 PERP SERPINE2 PLXND1 ABL2 FANK1 PLCL1 CXCL1 MMP1 PTPRG EMP1 CXCR6 SFN SYNE1 PRDX3 SAMD3 NDRG1 KCNQ1 KRT18 ZFAND3 LPAR1 ACTB PLXNA2 CFAP69 GLRX SLPI RAD23A MAL2 VAV3 S100A9 CACNA1C CLMP TOX FSCN1 NRARP ANGPT2 PRF1 INSR ARL3 GBP5 MPZL2 DENND11 FST IL1B YBX1 CD40LG COTL1 CTLA4 ITGA4 NID2 CCR6 PPIA KRT16 TNIP1 SMS TGFBI S100A2 MIF SDC2 VWF LAG3 PDGFRA CCM2 LY6K GLIS3 CRB3 ANXA5 HMGB1 NTM CTNNAL1 FLT1 HLA-DPB1 RASSF8 TENM3 CRTAM SNX9 HMGN2 MMP2 GZMA CALML5 AUTS2 S100A10 GSTP1 NID1 EREG LAMB1 ANXA2 PPARG SERPINE1 C1QBP PLD1 CXCL13 OASL CYB5R1 SEMA3F PID1 PMEPA1 RANBP1 S100A6 CAVIN1 HMGA2 TWIST2 APOLD1 ITGAE MLEC S100A8 PRDX2 S100P ANGPTL2 KRT15 HOMER3 TARS1 TNC KIAA0319L MCAM CMC1 RAB11FIP1 CTSL ATP13A3 FABP5 ASAP1 FGF7 PTPN13 NKG7 IKZF2 TSPAN5 STMN1 PODXL CCNG2 CCL3L1 GRAMD1B IFI27 JUP CD8A RAN SBSN UNC5B FOXP3 C1orf122 ITM2C SETD1B EIF3E NOTCH4 CD93 LY6D ABCE1 FEZ1 PDZRN3 KIAA1217 SLFN12L DSC2 MME CLDN1 LYPD3 TIMP1 SCIN DUT MFHAS1 ADGRF5 RNF144B REEP3 DIP2C LAIR2 TNFRSF25 SLC12A6 PRKCA STC1 CCL5 PLAUR ABCA1 PTGS2 IL6 HECW2 SDK1 MT2A SIPA1L2 KDR TIFA GRB10 SERPINB1 COL15A1 ADAM19 COL4A1 TRPS1 NPM1 LGALS1 EEF1G PDE4DIP APOBEC3G GZMK CAV1 INHBA HPGD HNRNPA1 PFN1 CYTH3 FNDC3B FGFBP1 PHF5A FERMT1 RORA PTMA CHN1 RTKN2 BICC1 GK IVNS1ABP G0S2 GAPDH DBI AGPAT5 TNFRSF12A PLVAP ACOT9 RHCG ADGRL4 BATF PPP1R14B CXCL12 ZNF750 HLA-DPA1 SPATA13 CDK6 EPHA4 COL4A2 ITGB8 PDLIM1 APLP2 TANC2 ACOD1 BTF3 F3 HINT1 COXFA4L3 GNA15 CDKN2A RAI14 TMEM184B CARD16 SLA2 FURIN CDH5 MAFB CCL4 ACE CTSW AKR1B10 NTRK2 IFITM3 REXO2 NAA50 CRADD ODC1 MCOLN2 MRPL58 ACTG1 PSMD2 LRMDA QTMAN BNC2 TUBA1B SIPA1L1 KAT2B CXCL5 METRNL GREM1 CXCL14 TNFRSF4 LTBP1 SLAMF1 EEF1A1 GZMM IL1A LAD1 CRABP2 SLC39A8 KYNU ZEB2 C19orf33 EIF4A1 SUGT1 JMJD6 CDK14 NFKBIZ TIAM1 GPR15LG KIF26B PSMA7 TIGIT CCL4L2 TTN CD34 NAMPT FXYD3 FJX1 KLRK1 HSPB1 ITIH5 PKM ITGA6 NEK6 FES IL1R1 MCM4 A2M PDE7B HTATIP2 SERPINB3 GJB2 PHLDA1 PRDM1 ELOVL7 CSTB RUNX2 AHR CCL3 CLPTM1L ZC2HC1A IDS PLEK2 UGP2 LGALS7B COPS6 ATP8A1 AHCY TBC1D4 CCBE1 HMGA1 HAS1 CD8B ITGA1 MAST4 PDZK1IP1 SLC16A10 RNPS1 FTH1 PPL APCDD1 ABHD17C CXCL3 CAPG GZMH TBCD TNIP3 DUSP4 CA12 SPARC GGA2 MAP3K4 APEX1 KLRB1 NSA2 ANTXR2 CAPN1 AREG EIF5A COL13A1 FNIP2 SNRPB CD44 TNFRSF9 IL12RB2 CTSH ANXA3 PKIA SLIRP PLCB1 NME2 CST7 DLL4 SOD2 IFNG
Column: mmc3.xlsx-Our_own_lists-Unnamed_4

Genes (1025): ENAH AREG SLAIN2 IRS1 THBD MBOAT2 TOR4A EIF2S2 DSG1 CTR9 LCE3B LCE3C DISP2 PGBD3 RIMS3 TREM2 RIGI ZNF143 RPF2 GPSM2 GLO1 MS4A15 CARD10 KCNK6 PLA2G4E SLPI OGDH CRK CLCN1 PKP1 KLK9 ACTR10 MT1B GSDMC CDK12 VAPB AMOTL1 SLC27A4 GAB1 TUBB6 NOCT CCT6A NXPH4 NABP1 PPP2CA SH2D4B NCS1 CSNK1A1 VCPIP1 HERC4 RBBP5 MPST RPS6KA4 FAM180A CHUK PLEKHF2 SPECC1 VPS4B TMEM185A REXO2 PPP2R3A MPZL2 PYCARD UEVLD AP4E1 CAV2 CGAS SLC6A14 MARK4 ZNF365 PPP1R14C AQP8 RDH12 SACK1H PLS3 UBR1 DEFB103B CEBPB GLRX3 VAV2 EEA1 HIP1R GPR87 C1orf116 VANGL1 CFAP157 PSMA5 MAP2 UBLCP1 MRPS10 GAPVD1 CDH3 NRG1 HSPH1 NOP16 ARL14 PCDH7 ATP6V1D TH INTS6 UCHL5 DSC2 ODF2L IWS1 BPIFC NRBF2 WDFY2 WASHC4 CYP26B1 ARRDC1 SPRYD7 DHX32 TARS1 DSE IL36RN ADAP2 DMKN SEC22A DUSP14 RAB11FIP5 PYGL CYB5R1 YWHAE KPNA3 POLR3A MUSK OSBPL3 OVOL1 NRIP1 DCUN1D3 STX11 MED6 ZNF432 CARD18 IGFBP6 SCD MST1R ATG13 MPHOSPH6 NIP7 CACUL1 BCL2L2 CDC42 GSKIP UBE2D3 CDSN SYNCRIP IL13RA1 SH3TC2 EREG GRPEL2 CDH1 ZNF319 UBE2E2 SPTY2D1 IPO7 RRAS2 PIGL CAP1 KPNA6 OR5B3 FBXO6 LCE3A PPIL1 LTB4R2 GNPNAT1 YKT6 KCNJ15 TMCC1 RSAD2 PCSK6 NAB1 NDE1 LRRC28 HERPUD2 LRRC8E HYCC1 GNA12 RNH1 LAMP2 ATP5IF1 HARBI1 EFNA3 TUBA4A DRAP1 PI4K2A SDR16C5 MYO1B MFSD2A CHMP5 LCE2B SERPINB7 HUS1 KYNU MAPKBP1 PALMD MCTS1 F2RL1 KLK7 KIF13A EPGN PFKFB2 TUSC1 PBDC1 AP2S1 RIOK3 ST14 PLAAT2 UGCG OSTM1 BOK CYP39A1 MAPK6 KLK8 YWHAQ TUBA8 SLC2A1 EHBP1L1 BAIAP2L2 POLDIP2 AQP3 MED8 OR6P1 UBA6 ZCCHC17 FEM1B SLC39A2 PCMT1 FAM131B RAPGEF3 AP3S1 ALDH4A1 GFUS ESRP1 ATP6V1H HRAS DEFB4A TMC7 PAQR5 TOLLIP SLC6A11 MAP4 AKIRIN1 CEP57L1 GML CLTB ELMO3 DSP RAB31 FOXH1 CD44 SLC16A1 ACOT7 SQLE FBLIM1 RIN1 ADGRF4 STON2 LRP11 CD274 SLC44A5 MRPL14 ENTPD7 MRGPRX3 BUB3 EIF4G3 GRPEL1 CDK5R1 KRT1 CARS1 EIF2S1 EIF3B TMEM86A EBNA1BP2 TM4SF5 IFNLR1 TMEM40 TPD52L2 CDK9 ARPC5L ALDH3B2 KRT79 IL12RB2 ERCC6 PTBP3 PLCB3 EIF3M AMPD3 FAM204A HSPA4L SIN3B PALM2AKAP2 RHBDL2 TM4SF19 TMEM45A SLC66A1 AJAP1 HOOK1 SLC12A4 TENT4B STARD10 KIF5B CDKN1A ZNF598 WNT7A UNC13A PLEKHG5 STRIP2 IFNE GPR37L1 REEP3 DNAJB6 KLF7 RABGGTA SIRPA UBE2V2 OR2G2 DDX60 LDLR RAB3GAP1 ACTR1A FLRT3 KCTD11 SIRAL1 PCYT1A SLC6A9 TSPAN17 DCAF10 OAS3 BAG5 ALOX12B RTCA GALNT6 SLC35F2 SLC22A13 SLC5A10 SORD MPZL1 TCHP SERPINB8 FSCN1 RAB1A TTC1 XDH PGAM5 LCE3E SESN2 ENKUR PKM UBE2G1 CDA RBM18 TUBB3 PTPRE GFOD2 ITM2B PLA2G4F LDHA DOCK5 FMNL2 WHR1 SHB DDX60L APOBEC3A SLC36A3 PLK2 ASCC1 VPS36 TRIM5 HRH1 UBE2H HMGCS1 CBLC SACK1F TOR1AIP2 MYOF TMEM87B GBP3 TPRG1L TRPV3 CLCC1 BSG ADRB2 FOSL1 WNT10A ATG12 TMEM154 FOLR3 NSG1 TMPRSS13 LAMP1 ADTRP PSMD13 NMNAT1 ABHD17B SRPK2 HSPA2 PPP1R13L CD151 ANKRD22 DOK4 RBMS1 FAM114A2 BDKRB2 PSORS1C1 MYO18A PML SUN3 MPP7 FGFBP1 NOL9 FAM89A DFFA AVEN LYPD5 RNF208 C1orf74 ASPRV1 SPOPL WARS1 COL17A1 SERPINB2 ZNRF2 LTB4R DNAJA2 CNOT9 LPAR5 SACK1A RXRA TNFRSF21 CXorf38 AASDHPPT GNG12 SNX33 MDFI FOXI1 NRAS RHEX LDLRAP1 SLC38A2 ZNF410 LAMA3 SAMD9 CAND1 NCOA3 TRIM21 FEM1C LCE2A CDCP1 LRRFIP1 RAB3D CYTH3 PKP2 CASP1 JMJD1C SLCO4A1 MTFR1 ANKEF1 PHLDA2 ZNF165 SGPP1 HSPA4 TUBA1C DRICH1 DHRS7 CLPX SCYL2 PERP PPP4R4 FRMD4B DLX1 HIGD1A DNAJC5 GIPC1 GPR62 EAF1 FXYD5 VDR OXSR1 PALS1 RNF11 SFT2D2 TMEM54 PTGS1 PITPNA HELZ2 PRNP HERC3 SH2D5 SLC35D1 ATL3 RNF39 EHD4 PMS2 PPARD TSC22D2 CAMSAP2 KRABD5 TMOD3 NT5C3A CAVIN1 MICAL2 GNAI1 TFAP2C ANKS1A MFAP3 ELK3 WDR36 BAK1 MMP28 RREB1 IGFL1 HAUS2 RRAGC KRT2 FHL2 SERPINB13 AP1S3 MRPL49 METTL8 DUSP11 UBE2Q2 ALS2CL USP53 HCCS RDH16 GOLGA2 PTGFRN CDH16 SEC23IP APBB2 PTPN1 IL20 MOCS3 BMAL2 TRIP4 PAFAH1B1 ACOT9 SLC10A6 CARD6 CSNK1A1L S100A7 MICALL1 FBXO22 GID4 C1GALT1 NEDD4 SERINC2 ELOVL1 SUCLA2 GLMN SLC35F6 STAM2 PHAX SLC22A23 OSBPL10 NUDT15 GSDMA MACO1 ID1 SLC25A30 TP53AIP1 INPP4B SLC60A2 PIP5KL1 EIF1AD MED10 TXNDC9 TAOK3 CIAPIN1 BDKRB1 OR5AS1 ATP6V0D1 SLITRK1 MEAK7 HIF1A MYO3B PTPN14 NUAK2 CASP4 NAA30 MAPKAPK3 PRMT3 CTSV PEDS1-UBE2V1 KLF10 SH3D19 MINK1 DUOX1 TSPAN5 CRABP2 RNF149 PLSCR3 SCAMP1 ELOVL4 UBE2F CKAP4 GM2A CSTA LPAR3 TJP2 TSR1 ATOSB EIF4E MACF1 COA7 TRIP12 TMEM9B PIP4K2C ABTB3 CNGB1 RAB7A TRAF3IP2 CFAP251 ADK SOX15 TFAP2A NSDHL KRT73 NAV3 TMCC3 MAFB KRT85 CHST2 FBXL18 GFOD1 CCNK BBOX1 TTPAL PPP4R1 TENT5B STARD4 CPEB2 ITGA6 CNDP2 RBSN HOXA1 PNP PHRF1 IL18 HOMER2 GNB1 SLC26A5 DHDDS EPPK1 MCC HAPSTR1 FBXO45 HMGCR MSN RER1 NDST1 KLK5 TFDP3 NOD2 RABGEF1 TSLIG3A CD59 PNLIPRP3 ZFYVE26 CNOT6 WNT4 LGALSL KCTD5 PANK3 TPMT WDR44 WNK1 CEACAM19 RARS1 CLIP1 CWH43 ARRDC4 TRAPPC6B KLHL18 PSME3 GJB2 SLC9A4 ZMYND19 NEFL RNF141 SPTLC3 PROM2 UBQLN2 ARC EXTL3 TGFBR1 ABITRAM RC3H2 HES2 FBXO3 CSNK1G3 SLC9A1 DIAPH1 SRP72 SACK1B ADAMTSL5 CCDC73 ISG15 KCTD10 NCF2 ELAVL2 KCNK10 CLIC3 BMP2K RCOR1 RIN2 SLC6A2 AVPI1 YOD1 XCR1 XG S100A12 CASP5 KIR2DL3 SPAG1 TRAPPC3 SLC22A3 PTP4A1 MED27 CPTP TENM2 B3GNT4 NXN S100A7A KRT10 OTUB1 DUS2 EIF4A1 RASSF3 BCL2L1 HES5 PVR VTI1A AFF4 LZIC BICD2 GTF2H3 ANXA8 STARD5 GTF2H1 ATG9B KRT37 FRYL KRT75 FTSJ1 LRRC42 PANX1 ULBP2 ZNFX1 TIGAR STMN4 IL36G OAS2 NFASC RBM41 C21orf91 GTPBP2 ARL4D GJB5 CCDC186 OTUD1 LIMA1 CDS1 UBE3C CTSC MXD1 LIPK UCHL3 AAGAB THSD1 SOWAHC BLZF1 C6orf141 SPATA31E1 VAMP3 NXNL1 RAB18 BMS1 CYP27B1 MMP3 PAQR7 BTBD10 BTRC MCUB UBE2W SACK1C OR1L3 GALNT18 FABP5 LYST MUL1 RAB38 H2AC6 MREG CAB39 ZBTB7B ABCG4 GJB3 SLC47A2 SLK TIPARP RAB27B ADAMTSL4 LYPLA1 TUT7 RTN4 FOXD3 MYO5A PTS MVK LYSMD4 RAMAC STX6 PPM1F GNAI3 AFDN ALOXE3 PLA2G2F LCE1F UTP15 ARFIP2 PPP2R5E TARS3 PGLYRP4 HS3ST3A1 FLNB SUGT1 ADCY7 SIRT3 TRIM6-TRIM34 LACTB ZBTB43 C7orf25 DCUN1D5 SERPINB5 BNC1 PPIF EHD2 SLC7A1 TUBB2A LETM2 ZNF622 YWHAZ PLCD3 CAV1 TMED7-TICAM2 LYNX1 SPINK6 RALBP1 USB1 SLC31A1 ARF6 LPCAT2 H3C8 HNRNPF EIF5A FJX1 ERC1 EI24 TGFA IL22RA1 PROSER2 EIF2B2 OTUB2 S100A10 LCE1A YAP1 MOB3B FBXW10B DYNLL1 PPP2R2C GATC ARAP2 SLC7A5 CITED4 SBF2 ATP10D BACH1 NEMP2 BZW1 CDCA4 ELP4 UPK2 CABP2 TAF2 RAB2A PICALM ACER3 MNMIP1 CD2AP TTC4 DLK2 SLURP1 SP110 NAP1L4 KDSR CCDC120 AVL9 STYX UPP1 PAQR6 MRPS6 RCAN3 EPB41L4B WWC1 CCNL2 ORMDL2 PSMG1 SEMA3C SMTN PRKAR1B C15orf40 RAD23B PLD2 CCM2 ETS2 SPTSSA RGS20 ERP44 KRT9 RNF152 RFX1 TUBA3C GNA15 FRS2 PREP TTC39B TMBIM1 FEZ1 ARFRP1 DAAM1 IL1A DSC1 KIFC3 MAP2K4 SEMA3F CA2 RAET1E CLCA2 IGFL2 ELOVL7 DCBLD1 TXNDC17 LIPG GJA1 PSMB7 AGTRAP ITGA3 PLEKHM2 ZFAND3 LCOR MYBPHL EVI5L ATP11A MYO1E FAM241A CTSL DNAJC24 ARHGAP32 HTR7 DSG3 AGPS RNF217 PYDC1 DEFB129 CHMP1A SPINK7 DUSP7 KIAA0513 ABCA12 POU3F1 GTF2F2 PRRG1 SPRR2G SLC31A2 CENPP MAP7D1 SLC2A9 ELOA DYNC1I2 DDX21 EZR KANK1 CMKLR2 FGF11 PKP3 CNOT12 PIM1 EPSTI1 SPIRE1 DAB2IP XPO4 IRF7 DNAJB2 STEAP4 BMP2 DHRS1 USP43 CRCT1 ARL8B COMMD9 MED21 STPG1 HPSE APLN NDFIP2 AFAP1L2 RAB22A IFIH1 ILRUN IL38 IL20RB PSMD9 PITHD1 TANK HMOX2 RUFY2 SLC28A3 MALT1 ZFYVE9 VEGFC CYB5D1 LUZP1 DLL1
Column: mmc3.xlsx-Other_epithelial_program-Unnamed_1

Genes (1125): MMP9 HLA-DPB1 CYRIA BNC2 PDE1B NINJ2 RBMS3 CCN5 KIF19 RELL1 C1S JAM3 GDPD5 HNMT SLC2A10 RIPOR1 ANGPTL2 FOXF1 KANK2 PIP4P2 LUM CILP IL21R APOBR PTPRO GPM6B SIRPG IGF1 RASSF2 SAMSN1 TASL CXCR4 FAM43B KCNN2 CHI3L1 TRAM2 PLN PLPP3 PGM2L1 TGFB1I1 FERMT3 COL6A1 TCEAL7 DPYSL2 CHRDL1 FTL CMKLR1 SCRG1 PDZRN3 SMR3A SZT2 HTRA4 SLC16A4 RHOH DENND1C MFAP2 TCN2 ASPN ZEB2 IL2RA HLA-DPA1 TMEM89 ACVRL1 GJA5 HLA-DMA RHOBTB3 ADAM33 PLPP7 PDK4 PLIN2 PDZRN4 RGS2 NID2 VENTX ENG CD14 CD3G HLA-DQB2 COL24A1 CCL3L1 FPR3 DDAH1 CCL19 TRIM55 LPL SH3BP5 FES CYBB PDLIM3 CD48 SLA ZBTB20 TSTD2 SLC15A3 HLA-DQA2 ALPL TRAF5 TMEM263 LAT2 PGM5 PARVG CLEC3B VASH1 CSF3R FBLN1 SYTL2 FAM228A FHOD3 TRAF1 CASQ2 RUSC2 RARA CCR5 WAS SLC2A5 MITF APOD JAK1 PLEKHO1 ACTC1 WT1 S1PR4 JAM2 ORAI2 SGCE CAVIN3 CD69 PRAM1 TNS2 LILRA4 IL6 PMEPA1 ROR2 LHFPL6 LGALS1 CYTH4 CHRD UBD ACTA1 MT1M NAT14 LAPTM5 ARMC9 APOC1 SCG5 CALHM2 MCAM TBX15 BEST1 SYNE1 FLNC ANPEP NREP UROD ENOX1 PCOLCE EVA1B SATB1 COL14A1 SH3KBP1 CD52 ARMCX1 SIGLEC7 SFRP2 MCRIP1 CNN1 AGAP2 SPOCK1 STARD13 COL6A2 KRT81 FAM167B CD33 MYCT1 CCDC107 AP1S2 CD300C FHL1 MYO1F MARVELD1 SRPX GIMAP8 NCOR2 PDE2A BATF3 BASP1 MXRA5 COL8A1 PDGFRA COL12A1 ICAM3 IGFLR1 P2RX7 TNFRSF1B FIBIN CYSTM1 IGSF21 MT1A LSP1 HK3 MYL9 CD37 TMEM121 SELENOM GASK1A HSD17B14 NMUR1 HLA-DMB ZBED3 DOK2 IL3RA COL11A1 CIITA MS4A7 ATP8B2 CCIN DPYSL3 DOK3 OMD FBN1 MYOM1 GMFG PPHLN1 GALNT16 TCIRG1 MYL11 NUAK1 SNED1 MRC2 TIPE2 CCL18 LAMA4 F13A1 BRSK1 CSF1 MTCL3 CALD1 PPP1R14A DACT1 PTGER2 RUBCNL NR2F2 SMIM3 GPSM3 EMILIN1 ACTN2 GEM COL13A1 MGAT4A TSPAN11 MPEG1 EDNRA LAMB2 TIMP4 RCAN2 BTK RELB RHOJ ITGA1 SRGN MYBPC2 TNFRSF14 PODNL1 NRP1 CD99 CELF2 EBF1 PIM2 CCR2 FAM174B HIC1 SIGLEC1 FBLN5 ADAMTSL2 MSC RASL12 CACNG6 WDFY4 NOD1 TEK PRPH2 TRANK1 LTB MAP3K12 GASK1B PEAK1 SUCNR1 ZNF521 SLC11A1 HYAL2 FYB1 APLNR GUCY1B1 ARHGAP18 SLAMF1 CLMP RASGRF2 ENPP1 THBS2 CCN2 MSRB3 DENND5B CCL7 NOX4 PLA2G7 MYL1 N4BP2L1 POU6F1 ESAM SYT11 COLEC12 SPN LRRN4CL CD70 DGKD ZNF423 PBXIP1 CD7 RBPJ ZBTB47 LRIG1 TIGIT DDR2 VASH2 KIAA1755 CEMIP2 AMPD2 CLEC11A CALU DEPP1 LST1 HCST SLAMF9 ENPEP LILRA5 KLHL41 LARP6 INSR GAB2 RASSF4 ADAMTS2 MGAT1 HSD11B1L TMEM200A GGT5 RDH5 NTNG2 TMEM88 ZNF671 ZNF22 DOK6 RFTN1 ENPP2 ADORA2A PRLHR CISH SERPINH1 KLHL6 GNG2 ARL6IP5 CCR7 ICAM1 VGLL3 DLC1 CFL2 PPEF1 EFEMP1 IL18BP SMAP2 MICAL1 IL4I1 EMCN LRRC25 LINGO1 ADGRE1 PLEKHO2 OGN THBS4 TLR4 RAB3IL1 PDGFRL FZD4 SELPLG MRC1 CPNE5 DPEP1 BEST3 CXCL3 KCNE5 SERPINE1 CACNB1 SHISA4 EPDR1 AOAH CCRL2 ATP1A2 LYVE1 LDB2 LOXL2 ILK TPM1 HERPUD1 CTSH RGCC ALPK2 DNAJC5B MAN1C1 MRAS SCARF1 IL11RA PAPSS2 PTH1R MPP1 ANKRD1 POPDC2 C1R QPCT SYNDIG1 BGN MYL2 MYO15B KLF9 MPDZ CD4 MEF2C SCARF2 SORBS1 SNAI3 RNASE6 CALHM6 COX7A1 CYSLTR1 STEAP2 PODXL TPM2 S1PR3 LIF WNT2 C1QC MGP CADM1 TRIM8 MYLK2 C2CD4B C4A PHC2 GZMK IGFBP7 DENND5A FBLN2 RNF130 PTX3 C5AR1 FKBP11 SOAT1 MMP14 TMEM47 CD247 TFPI CLEC4D ZMYND15 DDN ITGAX CTSK CCDC8 ENC1 ADRA2A ATP8B4 FOXP1 CDH5 ST6GAL1 LIMS3 SNTB1 MYF6 DSE PCDH12 DCLK2 MYBPC1 GPR4 ZC3H6 KLK15 P2RY8 APBB1IP CACNA1C P2RY10 LMOD1 PDE4A GYPC OIT3 MUS81 LGI4 MYH1 LYZ CNRIP1 ARRDC2 SH2B3 CSRNP1 CD300A ZNF469 MAGEH1 GPR65 KCNAB2 FGFR1 CCDC3 ICOS LAMP5 RGS5 ZEB1 ZNF618 RASL10A CSGALNACT1 PODN VIM RAI14 ABI3BP RASAL3 DERL3 FGL2 NKAPL KRTAP4-12 BCL6B CFHR1 SPON1 CD5 FLI1 PIK3CG DPEP2 TSC22D3 PRRX1 RELT C1QTNF6 MMP23B COL4A1 TWIST2 P3H1 TMEM150A BMP8A IQSEC1 GPX8 TGFB3 IFFO1 RASGRP3 PLA2G15 FBXL7 CLIC4 HABP4 BCL2A1 TNXB OLFML3 CRIP1 THEMIS2 SHD SMCO4 ANGPTL1 PRKCB COTL1 TMEM140 SOD3 PCSK1 TBX2 TNN FAM13A RFLNA GFPT2 PECAM1 SMPX COL4A2 TSPAN2 STIMATE TAGAP PIP4K2A DNALI1 TEX29 TMEM26 CD99L2 SOBP FRMD4A PRKD1 HSD11B1 SLC25A45 FOLR2 LCP1 DCLK1 CCDC102B INHBA PTP4A2 HTR2A BICRAL TLR7 DTX3 OPRL1 LRRC17 RNF207 CD302 MICU3 RGS1 FYN PDGFRB GNGT2 RIPK2 ZCCHC24 HAAO GNG11 ICAM2 ZNF385D LRRC70 TSHZ3 LY96 S100A4 TFEB CPXM2 DCN CRY2 CDH11 ANTXR2 TMEM176A RUNX1 FGF7 CYP1B1 AEBP1 ARHGDIB PPP1R16B LY86 P2RX1 TCF4 COL15A1 PLCL2 CCL4 TRAF3IP3 HLA-DRB5 PLOD2 LOXL3 PARVA C1orf216 ITM2A FN1 IL7R GREM1 PRAF2 COMP FCER1G ETS1 TRIO TNFSF13B LHFPL2 ZNF331 SPARCL1 TAGLN TTN SMPD1 CFAP69 CCL23 PKD2L1 CCL13 GPX7 IL32 C1QTNF3 MICAL2 CLEC4E DIPK2B CPXM1 CRISPLD2 IGFBP5 IGLL1 NMRK2 KCNE4 ADAMTS9 BIN1 EMID1 FCGR2B FMOD RFLNB LILRB2 CRELD1 SLC41A2 SLC43A2 PRDM2 LIX1L ADGRE2 WDR81 TMEM71 GAB3 SKAP1 JPH2 NNMT TXNDC15 KIT CCL3 GSDMD RCSD1 ST8SIA4 ACTL6B HEYL LOXL1 C1QTNF2 CMTM7 RSPO3 SPRY1 BHLHE41 ITGBL1 NEK6 SLC27A1 FXYD1 PLA2G5 RASD2 HCK TNFRSF9 ARHGAP25 LAMC1 IL10RA INPP5D ARHGEF25 REEP5 SLC7A2 C3orf18 ITGA11 RCN3 AOC3 PTPRCAP ENTPD1 MAN1A1 ANTXR1 HSPB7 PALM2AKAP2 MS4A4A KLHL40 OSCAR AGTR1 NDST3 BANF2 RUNX2 ABI3 CLEC4A HTRA1 XIRP1 CLEC10A AQP1 SLC39A14 SLIT3 ABCC9 CPZ FLT1 DAB2 MS4A6A KCNN3 CDK14 TCIM DOK1 ITGB3 IGFBP4 RASSF8 HEXA RNASE1 TP53INP1 LCE2D ISLR TIAM2 CLC RGS16 RGS3 IL18RAP LIMS2 PMP22 CHSY1 ADA2 TIMP3 WIPF1 LILRA3 NTM ADAMTS4 BIN2 POSTN ADGRA2 CCL2 SFXN3 MYOG S100B CARD16 PRSS23 NLGN2 TAMALIN FGF18 FLNA AGPAT1 CNN3 NES AOX1 GLIS3 EVA1A CFP PLA1A CD19 FAM110B NLRP3 RABAC1 GADD45G TBX21 HAS1 PLA2G2A FHL3 TNFSF14 GAS1 NEXN HLA-DQB1 FXYD6 ALOX5 RGS4 HHATL RECK ITGAM CDO1 LILRA2 OLFML2B VCAN SCG2 GALM CACNA2D4 VCAM1 HLA-DRA ACTA2 RGL4 SLC2A3 SERPINA1 CKMT2 GPR84 APOLD1 CD86 CLIC5 COL5A1 MMP11 ACO1 MGRN1 FAM107B IRF8 ALDH1B1 CD63 TGM2 TTC21A SLC39A13 HLX CAP2 CD34 GIMAP2 IL15RA VAMP5 C1QB SLC39A8 LRRC32 TPSAB1 A1BG HYI F2R PLA2G4C CSGALNACT2 ZNF579 PLCL1 TBXA2R CADPS2 CXCR3 PTGDR LMOD2 MMD GIMAP5 PTPRM MYADM SLC8A1 TAFA5 PIK3R2 PDE4B ATP10A FUT8 MS4A14 PI16 G0S2 PXDN ARHGEF6 DENND2A GP9 JAK3 C1QA PTPRC ALOX5AP SPARC CHN1 SYNPO2 TSPAN4 SMOC2 ARRB2 TNNT3 CD28 RGS11 CD84 FNDC1 KCTD12 KLF2 ADGRF5 TNFRSF8 BHMT2 PRR29 HTRA3 BORCS8-MEF2B HVCN1 THBS1 ME3 KANK3 NFATC4 PTP4A3 ADAMTS6 IGDCC4 SDC2 RAI2 LRMDA BICC1 RAMP1 C2 ENO3 COL6A3 TIE1 CDH15 SMARCD3 CHST15 MEI1 FCGR2A TNFRSF11B GNLY ADAM19 FSTL1 CLEC14A CMTM3 PLPP1 CDC42EP3 GLT8D1 MILR1 DNAJC1 ITGB2 MRGPRF AIF1 IQGAP2 PLOD3 NEDD9 EBI3 PLPP4 DNAJC18 CLDN14 GADD45B APOBEC2 COL3A1 COL5A2 TMEM176B LZTS1 MT1E PALD1 FCN3 GIMAP4 TCF25 COX4I2 THY1 MFRP GLT8D2 DCHS1 ASB5 LBP NR1H3 FERMT2 EMILIN2 SHC2 ADCY4 C3 SFRP4 STAB1 DACT3 PLEKHG2 TIMP1 NR4A3 CATSPER1 COL8A2 C1orf54 SELE CHPF2 TNFSF12 CLEC1A CEACAM4 CST7 ADAMTS16 PCDH17 TSPYL2 CXCL12 CD2 SDSL CXCL2 APBB1 DPT TBC1D10C PLXND1 HDAC7 ARHGAP4 COL1A2 GLIPR2 ANKRD23 RHOQ PIEZO2 GPC6 RAB20 ANXA5 IKBIP PKIG SERPING1 MXRA8 HCLS1 ADARB1 RILPL2 LTBP2 FGR PRM2 CTSZ CLEC4G NR4A1 MMP19 MMRN2 SIGLEC9 SYNPO2L HAVCR2 CD248 NYX IL2RB GFI1 CD53 RARRES2 ECSCR RASD1 EMP3 CCL5 GLRX NCKAP1L SULF1 LIMD2 ZFP36L2 CHRDL2 RAB42 NLRC4 TENT5C CCN1 CD83 TWIST1 STX2 SASH3 PDCD1 CCN4 FCN1 NKG7 SAMD4A PXK KCND2 SLC43A1 SLAMF8 P4HA3 PDE4DIP CTSF ROR1 IGSF6 TRPV2 LPXN ZNF438 DES CCDC88A STARD8 PLK3 SPON2 PCBP4 GPR132 RUNX1T1 CD74 GOLM1 MYH3 MYLK COL4A4 DUSP26 FAM20A PIK3R1 ACTG2 ITGA7 PHLDB1 ADAM12 GJC2 C1QTNF1 HEG1 COL10A1 FAM20C INSL3 SUSD3 LILRB4 TNIK FCGR3A RCN1 MAGEL2 MYL5 AKAP12 TNFSF4 AXL S1PR1 DRAM1 PRUNE2 IGF2 RHOBTB2 BATF SUSD2 DOCK10 APOE SHC3 VASN ADGRL4 SLC29A1 MYH8 FTH1 TNS1 FABP3 HSPB2 TNFRSF4 PREX1 PTGIS CARD8 SCARA5 FCGR1A SSTR2 SLC49A3
Column: mmc3.xlsx-Other_epithelial_program-Unnamed_2

Genes (650): MYB NUPR1 GABRP SMDT1 MAGIX DBP VPS9D1 LRBA TMEM80 AK9 ACKR1 A2ML1 TACSTD2 MCCC1 FCRL5 GOLPH3L CDKN2C CD79A ABLIM1 LMO7 AMT C1orf115 CTNND1 RANBP9 SUPT20HL2 PLLP YBX2 RPL3 PGAP3 MAOB RIPK4 CGN SERPINI2 GNG7 GCHFR CYB561D2 GCNT2 DCLRE1C COXFA4L3 SAP18 NHERF1 CLDN10 DAPL1 PLEKHA7 MYO5B SORBS2 MTARC1 ZNF518A SPAG17 PLEKHH3 LYRM9 ATP8A1 KCTD3 TBC1D10C MGAT3 LHPP NDUFB11 MTMR1 KBTBD3 UBL3 PPP1R3C TC2N ZBTB44 RAB25 RIC3 ICAM3 ZNF132 CD22 ZNF443 ISCU ACADS S100A16 ASB8 CYP3A5 PASK OFD1 SPINK5 TEX55 FUT7 CLU DDB2 ZMAT1 RHBDL2 ANKRD22 SHMT1 CEP15 CYP4B1 NPRL2 KLK13 PDE6B IL2RG SIGIRR CYP4Z1 MYLIP ATP5MC2 KLB PVRIG MYRIP RNF183 KREMEN1 USP54 PEBP1 CLDN7 GBP6 TNFRSF10C SCNN1A PPFIBP2 SCNN1B MUC4 FAAH2 LSM3 NACA ARHGAP32 SH3BGRL2 ATP6V0A4 COX7C SIM2 RTKN2 PLAC8 LIPH CYP4F12 ZNRF1 L3MBTL4 ASF1B NAGK DOP1B NLRC3 RPIA MEIS1 ADAM28 E2F8 GCNT3 ELF3 NHP2 DHRS3 KAT2B AGL FUCA1 UFL1 BHLHE22 PLEKHG1 ATP5F1B RASSF5 CLGN INTS6L LTA4H CAPN14 BCL9L ADH1B STAP1 HADH ATOSA SPG11 SCEL ARSG AMY1A HDHD2 TMC4 CRISP2 PEX1 SYNRG ZNF862 RABEP2 EMP2 MOXD1 PTMA VAV1 LLGL2 SASH1 SMAGP EPB41L4A RPSA PHYHD1 CLIC3 TCEA3 TCAIM UPK3B PARD6A GMDS CPPED1 CYB5D2 NFIA MPHOSPH8 LMO4 SORT1 MFSD1 SCYL3 NR3C2 LRRC37A2 GDPD3 PARP4 MANSC1 NT5C2 EEF1B2 AGFG2 ATP6V0E2 MCF2L MYO6 SYTL4 NAAA STOX2 CEACAM7 C2orf15 UXT ALDH3A1 CBFA2T3 IFT57 P4HTM TMPRSS11A TUBD1 SLC18B1 ZNF540 HDAC6 OCLN TIFA PLEKHA6 FAM221A SSBP2 RAB11A ARHGAP30 GREM2 RALGPS1 ASAH1 KRT24 ABCA3 CTTNBP2 RECQL5 DHX40 TBCD PARM1 PMVK CRYM HMGN5 DKK4 SLC14A2 HLF ECHDC2 ACADVL RAB11FIP1 OAT ANKRD35 SELENBP1 MGST2 ENTREP1 ZDHHC19 GCSAM ACOX3 DENND2D UCP2 NIBAN3 RAVER2 ABCA13 TECR CHADL FBXW5 RAF1 VSIG10 TRIOBP MYO5C IL20RA CLCA4 RMND5B AKR1A1 RHOV ACADM MTIF3 ATP2A3 PITX1 LTF CHST9 MTMR14 ZG16B ABHD11 MAN2A2 RAB11FIP4 ZNF672 EPS8L2 FAM3D TJP3 SLC61A1 NMU CXCL17 ABHD14B ADI1 PRSS27 MGLL GZMM POU2AF3 AMY2B TAC4 CEACAM1 SLC37A1 SPNS2 NOP53 JCHAIN ACADSB GALNT5 GRAMD4 FGFR3 NCR3 NKX2-3 CTNNA1 TSGA10 SLC1A1 EXOC7 B3GALT4 SUMF1 WNK4 FBXO34 MSLN CCDC12 STRBP KRT4 GATD3 CSTA KHK TMC8 NEBL CLIC6 PIK3C2B SHROOM3 ABR MUC20 MACC1 CSK WDR45B ARHGEF10L DMXL1 SMTNL1 GPD1L SYTL1 PRR15L PPARG STYK1 HS3ST4 POU2AF1 CFTR STK39 CYP2C18 EPB41L1 TMPRSS2 MAL2 UBD CLDN4 CDKN2AIP BLVRB KEL RBP5 AKAP1 DRC10 GPR18 ECHDC3 FUT6 C2CD5 ZNF214 CNR2 DAB1 ZNF799 EYA2 SLC35C1 VSIG2 EPS8L1 LCN2 TPD52 NCOA7 MYO1A BCKDHB LCK ACOX1 BLOC1S1 CA13 IKBKE SLC9A8 EEIG1 ALDH1A1 SLC25A41 TMPRSS4 CD24 ERBB3 ING3 CHDH POLDIP3 MINDY1 LCOR RELCH CYP3A4 BCL11A PPL CSTB TMCO4 CHPT1 CLYBL BCAS1 GNE BSPRY HPGD ACSM1 GPRC5D FUT5 SCGB2A1 FAM149A TMT1A FCGBP TESK2 RBM47 EHF TMEM254 ICA1 TRIM26 FDCSP CCNG2 PYM1 TLR5 PPCDC SLC25A29 ZCWPW1 SLC44A3 ABHD17C CLINT1 C1GALT1C1 FUT3 ESPL1 CYB5A EXPH5 MUC1 DAZAP2 DBI ARHGAP4 EPHX2 EVPL ALDH9A1 ACP3 SH2D4A FCRL2 ZSCAN16 IL23A GKAP1 HSD17B4 SACK1E RBM10 SPRR3 ARHGEF16 CYB561 ANXA1 IDH1 ZAP70 KRT7 SLC15A2 BRME1 ANXA9 GPT2 ANAPC7 NEFH ABCD3 VWA5A PSCA SLC27A6 RPH3AL PPP1R16B TRAPPC12 NOXA1 PTN NSUN7 KRT15 IKZF2 FOXA1 LNX1 SLC25A23 PLEKHG6 GTF3A NUDT8 TNRC6C DEPTOR S1PR4 TGM1 ST6GALNAC1 TMPRSS11B REPIN1 CEACAM8 RRAGD IQCN TET2 PAQR8 CCDC97 USP6NL KRT32 TSPOAP1 PGD NCOA1 ARHGEF26 OR5M8 ECM1 SIDT1 EMP1 CASP3 ZBTB48 CDH26 MED12 ISOC1 VAV3 CCL19 LMBRD1 UNC13B SREBF1 KRT13 RASAL1 RAPGEFL1 RPL19 GPR143 MBOAT1 LMO2 KRT19 NACA2 NUCB2 ALDH1L1 RGMA ZBTB14 MAB21L4 ZNF248 XRCC5 LIPE BANK1 ATP10B MDK TF ZXDA ADGRG6 AMOT COA3 GOT1 SLC25A4 ZNF823 DEF6 DOC2B EIF3L ECI1 CNKSR3 SLC44A4 GLS2 RAB37 FAM107A MPC1 ATP5MG PLS1 NRG2 FMO2 ADGRF1 CYP2J2 ATP13A4 GNA14 RHOXF1 SIT1 CYP2E1 ALDH6A1 DUOX2 PER2 CD5 ENDOU CYFIP2 ABCA7 CEACAM5 KATNAL2 RPL41 INTS10 S100A14 SGSM3 MECOM CROT LTB FIG4 FAM171A1 FAM117A SIRT7 CEACAM3 ZNF420 FAM3B RSPO1 EPHB6 SPIB TNFRSF14 XBP1 SOX2 DEPDC5 ANAPC16 NHSL3 CRNN SETMAR ACP6 DENND11 CHRFAM7A LRRC56 SLC44A2 PBX1 TTC9 GALNT12 BCL2 NAT1 JUP MAL ART4 HOOK2 PRPSAP1 ERBB2 RBMXL1 PTPRCAP ANXA11 HIGD2A ALDH3A2 LXN HIBCH LPIN1 ARHGAP27 LPA CCL14 VILL ADH1A PDE6A EHD3 GRHL3 VSX1 DLG2 CD19 CREB3L4 CD52 SYNGR1 UBASH3A TSPAN6 ADARB2 BLNK ETNK2 CRACDL MS4A1 CYP11A1 SCARA3 RNASEL CEACAM6 LGALS4 KRCC1 C11orf52 N4BP3 PGCKA1 RPL32 PDCD4 GGA2 TRAF3IP3 AKAP9 FAM174B IL34 TGM3 EFHC2
Column: mmc3.xlsx-Other_epithelial_program-Unnamed_3

Paper: PMC12357113 (part 1 of 3)
